Paper: PMC12622632
Gene lists read by software from the paper's tables and supplementary files (Rummagene). Names were converted to human gene symbols, whatever the organism studied; row order is not kept.

Column: medi-104-e45874.nxml-Table_3-Ensemble_ID
Genes (8): BTBD16, SRP19, RERE, FGFRL1, FAM3C, HOXC6, GALNT3, CKAP5
